Source: Rummagene, which extracts columns of genes from supplementary tables. Genes are given as human symbols even where the study used another organism, and not in the table's order.

Genes (5): GAPDH, NT5E, PROM1, PTPRC, THY1
Column: CroatMedJ_60_0078.nxml--Gene
Caption: specific primers (for CD73, CD90, CD45, CD133, and housekeeping gene GAPDH) is given in **Table 1**  List of primers used for quantitative polymerase chain reactionCD73CD90CD45CD133GAPDH

Paper: PMC6509629
